Gene lists read by software from the paper's tables and supplementary files (Rummagene). Names were converted to human gene symbols, whatever the organism studied; row order is not kept.

Genes (17): CCR10 CCR4 CCR6 CD14 CD274 CD33 CD4 CD8A CXCR3 ENTPD1 FUT4 IL17A IL2 IL4 IL7R NCAM1 PTPRC
Column: mmc1.docx-0-mAb
Caption: Supplementary Material

Paper: PMC9523383
